Paper: PMC4549254
Gene lists read by software from the paper's tables and supplementary files (Rummagene). Names were converted to human gene symbols, whatever the organism studied; row order is not kept.

Column: pone.0135817.s013.docx-0-Gene
Caption: among the G64 genes were significantly associated with poor patient prognosis (S9 Fig and **S4 Table**)  Risk ratio estimated by Cox hazard regression analysis.(DOCX)  Click here for additional data file
Genes (18): TRIP13, PBK, TACC3, NEK2, CDKN3, CEP55, UHRF1, SPC25, CCNB1, CDCA5, CDCA2, KIF11, RRM2, SHCBP1, ANLN, BRCA2, KIF20B, KIF14
